Paper: PMC8636604
Gene lists read by software from the paper's tables and supplementary files (Rummagene). Names were converted to human gene symbols, whatever the organism studied; row order is not kept.

Column: 41598_2021_2773_MOESM2_ESM.xlsx-Supp_Table_2-Gene; 41598_2021_2773_MOESM5_ESM.xlsx-Supp_Table_5-Genes; 41598_2021_2773_MOESM3_ESM.xlsx-Supp_Table_3-Gene; 41598_2021_2773_MOESM4_ESM.xlsx-Supp_Table_4-Gene
Caption: 59 DDR genes, the combined dependency scores (θ = 0.6; CRISPR:shRNA = 60:40) across 4**2**  Supplementary Table 2
Genes (59): RFC1, CCNH, PCNA, GTF2H4, PPP4C, BRIP1, CHEK1, POLE2, H2AX, RFC4, CDK7, XRCC1, LIG3, RFC3, NFATC2IP, RNMT, CHAF1A, POLD2, PLRG1, GTF2H3, CLK2, XRCC6, RMI1, GTF2H1, SPRTN, POLD1, ERCC3, RAD51D, ERCC2, REV3L, MNAT1, RPA3, ERCC4, XAB2, POLE, XRCC5, RFC5, HERC2, PRPF19, RPA1, TOPBP1, NSMCE3, DUT, MUS81, ATRIP, DDB1, TOP3A, KAT5, POLD3, NHEJ1, POLQ, PNKP, CDC5L, UBE2T, RFC2, GTF2H2, RTEL1, SMUG1, WEE1

Column: 41598_2021_2773_MOESM2_ESM.xlsx-Lineage-GeneSymbol
Caption: 59 DDR genes, the combined dependency scores (θ = 0.6; CRISPR:shRNA = 60:40) across 4**2**  Supplementary Table 2
Genes (43): PRPF19, RFC4, PLRG1, RPA3, POLD3, CHEK1, XRCC5, RAD51D, PNKP, SPRTN, PCNA, RFC1, WEE1, NSMCE3, DUT, REV3L, RFC2, RFC5, POLE2, GTF2H4, POLD1, RNMT, KAT5, POLD2, RMI1, GTF2H3, RPA1, GTF2H1, XAB2, MNAT1, ATRIP, CDC5L, TOP3A, XRCC6, POLE, TOPBP1, DDB1, PPP4C, ERCC2, CCNH, CHAF1A, RFC3, CDK7

Column: 41598_2021_2773_MOESM6_ESM.xlsx-Supp_Table_6-Worse_survival_signature_correlated_genes
Caption: For each signature (better/worse), the Pearson’s correlation coefficient of 100 genes was obtained (range 0.**6**)  Supplementary Table 6
Genes (101): KIF15, MELK, KIFC1, MCM10, CDC25C, PARPBP, GINS1, FEN1, ASPM, CENPI, SRSF3, WDHD1, ECT2, ZWILCH, KIF2C, FBXO5, TRA2B, UHRF1, PRC1, CCNB1, RFWD3, CDCA5, CDK1, UBE2T, GTSE1, CENPL, RAD51, CIP2A, ZWINT, CHEK1, FANCI, EXO1, MCM2, RFC5, TMPO, CENPA, XRCC2, WDR76, CEP78, INCENP, NCAPG2, ATAD5, SPDL1, KIF20A, CLSPN, KIF23, LMNB1, NCAPH, DTL, CCNA2, POLA2, BUB1, SRSF2, KIF14, PLK1, ORC1, ASF1B, CENPH, PLK4, RFC2, SRSF7, PCNA, BUB1B, CENPK, CCNB2, CKAP2L, MAD2L1, ORC6, DLGAP5, PRIM1, TTK, NEK2, CENPO, HJURP, ERCC6L, NCAPG, KIF11, OIP5, BRCA1, CDC7, SGO1, CDK2, MCM6, CCNF, KIF18B, CNOT9, RACGAP1, EZH2, SGO2, KIF18A, DNA2, CRYGD, RRM1, SASS6, TIMELESS, SKA1, TPX2, KIF4A, NUSAP1, SPC25, MCM8

Column: 41598_2021_2773_MOESM6_ESM.xlsx-Supp_Table_6-Better_survival_signature_correlated_genes
Caption: For each signature (better/worse), the Pearson’s correlation coefficient of 100 genes was obtained (range 0.**6**)  Supplementary Table 6
Genes (100): SAFB, HNRNPL, NCOA5, LDB1, TFCP2, XRCC1, BCLAF1, RSRC2, EPC2, DDX50, SMARCA5, ELF2, KHDRBS1, NRF1, ARID1A, BRD2, HNRNPM, SF1, SCAF8, ZMYM4, GPBP1, PPP1R8, FBXO11, TARDBP, POLDIP3, EDC3, DHX9, CPSF6, KDM3B, SART3, HNRNPA2B1, HNRNPH3, SRSF10, FUBP1, RBMX, RNF20, ZNF740, SMARCAL1, WDR82, HNRNPD, FUBP3, SENP6, EP400, KDM4A, IWS1, THRAP3, ZC3H4, STRIP1, QRICH1, LRRC47, DNAAF10, PDCD7, ZMYM3, DPF2, ILF3, ARID1B, RANBP3, SETD2, RABGAP1, SRSF3, CPSF7, ADNP, PHF2, EWSR1, SMARCC2, SNRNP200, UBTF, ZNF197, INTS14, MATR3, CTCF, SNW1, PRDM2, ZBTB49, ERCC3, ELAVL1, TAF1, FMC1-LUC7L2, DNAJC14, HNRNPU, YTHDC1, USP48, ZNF2, YLPM1, HNRNPLL, SRSF1, HNRNPUL1, SUDS3, CCDC97, FAM193A, MFAP1, SFPQ, HNRNPDL, HNRNPK, HNRNPA0, TP53BP1, RBM15B, HNRNPR, PUM2, HNRNPUL2

Column: 41598_2021_2773_MOESM1_ESM.xlsx-Supp_Table_1-Gene
Caption: One of the few comprehensive lists of human DDR genes was published in 2005**1**  Supplementary Table 1
Genes (241): TP53, CDC5L, DNTT, ATRX, XAB2, MPG, CDC25A, RPA1, PARP4, APEX2, POLI, PMS1, YWHAE, XRCC2, MBD4, ATRIP, RAD51, SPO11, FANCA, POLH, POLE, RBX1, TYMS, GTF2H2, XRCC3, MLH1, RAD54B, NSMCE4A, MAD2L2, GTF2H4, TREX2, CHEK1, XPA, CUL3, TDP2, RDM1, RRM2B, DMC1, RAD51D, FANCL, POLG, MSH2, PLK3, FANCB, EME1, YWHAB, POLE3, POLQ, IDH1, HFM1, POLE2, RAD50, WEE1, USP1, POLL, FAAP24, TELO2, RAD1, RIF1, RAD23A, DDB2, RFC1, CDK7, AEN, PTEN, KAT5, DCLRE1B, H2AX, TDP1, CDC25B, RPA2, SMARCA4, POLD3, POLK, UBE2T, BRIP1, ALKBH3, CLK2, CETN2, GEN1, CUL4A, RAD9A, HES1, UBE2N, GADD45A, PCNA, MLH3, RAD23B, BLM, ALKBH2, RAD18, NFATC2IP, WDR48, HELQ, RFC2, PPP4R2, ERCC8, YWHAG, GTF2H3, RFC5, GADD45G, UVSSA, RECQL, NHEJ1, MMS19, NSMCE3, NTHL1, ERCC5, ALKBH1, FANCF, SPRTN, BARD1, TCEA1, RAD54L, XRCC1, BRCA1, FANCG, MPLKIP, APLF, RNF168, NEIL1, MSH3, UNG, TDG, RAD51C, RPA3, HMGB2, RMI1, FANCD2, MUTYH, PMS2, PPP4R1, TREX1, POLD1, RAD51B, MUS81, CUL5, RAD17, PAXIP1, DUT, REV3L, RBBP8, NEIL2, TTK, LIG3, LIG1, ATM, FANCC, PPP4C, SOX4, MGMT, OGG1, DCLRE1C, NEIL3, PLRG1, RFC4, HUS1, NABP2, CCNH, RPA4, LIG4, XRCC5, PRPF19, POLE4, NBN, SMARCC1, PARP2, HMGB1, UIMC1, SLX4, SMARCAD1, FANCI, PER1, MNAT1, RECQL5, CDC25C, PARP1, XRCC4, NSMCE1, MRPL40, ERCC1, POLA1, TOPBP1, HLTF, RNMT, PNKP, ERCC4, FAN1, POLD2, RMI2, APTX, POLN, MDC1, RAD52, XRCC6, BRCA2, FEN1, TOP3A, BRCC3, RAD9B, FANCM, GTF2H5, ERCC2, ASCC3, ENDOV, PARP3, DDB1, EXO1, POLM, CHAF1A, DCLRE1A, ERCC6, POLB, CHEK2, WRN, FANCE, SMC5, SETMAR, APEX1, SMUG1, MORF4L1, RFC3, UBE2V2, GTF2H1, RTEL1, BCAS2, EME2, SWSAP1, INO80, ERCC3, RNF4, HERC2, UBE2A, SHPRH, TP53BP1, POLD4, MSH6, RNF8, PALB2, ATR, REV1
